Source: Rummagene, which extracts columns of genes from supplementary tables. Genes are given as human symbols even where the study used another organism, and not in the table's order.

Genes (42): CD226, CDC34, CDC42, CDC5L, CDIPT, CLEC14A, CLP1, DPAGT1, DR1, FAF1, FCF1, GINS3, GNPNAT1, GPN2, LSG1, MCM2, MCM7, MED10, MED7, NEDD4L, NOP14, ORC4, PGA3, POLR1B, PREB, RFC1, RFC3, RIMS2, RPF2, RPH3AL, RPL3, RRN3, RRP1, SEC24B, SPC24, SSPN, SURF6, TAF5, TAF9, TIMM23, TOMM20, TOMM22
Column: pone.0226068.s002.xlsx-SH1009_Protein_Annotation_List-Protein_Name
Caption: among the top 10 sensitive in the HOP profile (FEN2Δ, LTE1Δ, LDB19Δ, and ARK1Δ) (**S2**)  Haploinsufficiency data analysis.(XLSX)  Click here for additional data file

Paper: PMC6905557
